Paper: PMC9652226
Gene lists read by software from the paper's tables and supplementary files (Rummagene). Names were converted to human gene symbols, whatever the organism studied; row order is not kept.

Column: 41467_2022_34664_MOESM6_ESM.xlsx-5b-Unnamed_4; 41467_2022_34664_MOESM6_ESM.xlsx-5c-Unnamed_1
Genes (1076): AADAC, ABCA10, ABCA6, ABCA8, ABCA9, ABCC1, ABCC10, ABCC2, ABCC3, ABCC6, ABCC8, ABCC9, ABCD3, ABCG1, ABCG4, ABLIM2, ACACA, ACACB, ACER3, ACTR2, ADAM7, ADAMTS15, ADAR, ADARB2, ADCY3, ADGRG2, ADM, ADORA1, ADORA3, ADSL, AEBP1, AFF4, AFG2B, AGGF1, AHNAK2, AKAP17A, AKAP3, ALG5, ALK, ALPK2, ANAPC1, ANGPTL1, ANGPTL2, ANKK1, ANKRD2, ANKRD36B, ANKRD60, ANKS4B, ANO1, ANO7, AP1G2, AP1M2, AP2A1, AP2M1, AP4B1, APBB1IP, API5, APLNR, APOB, APOE, APTX, ARFIP1, ARFIP2, ARGFX, ARHGAP11A, ARHGAP20, ARHGAP23, ARHGAP27, ARHGDIA, ARHGDIB, ARHGDIG, ARHGEF15, ARID4A, ARID4B, ARIH1, ARMC12, ARMC9, ARNT, ARNT2, ARRB1, ARRB2, ARRDC1, ARRDC3, ASB2, ASB7, ASPM, ASTN2, ATG2A, ATOSB, ATP10A, ATP13A2, ATP13A4, ATP13A5, ATP7B, ATR, B4GALNT3, BAAT, BAZ1B, BCAN, BCL10, BDP1, BEX5, BICD2, BICRA, BLNK, BLTP3A, BMAL1, BMERB1, BMI1, BMPER, BMS1, BPI, BRINP2, BRMS1, C11orf65, C18orf21, C2, C2CD4A, C2CD4B, C2CD4D, C2CD5, C9orf50, CACNA1A, CACNA1B, CACNA1C, CACNA1D, CACNA1E, CACNA1F, CACNA1G, CACNA1H, CACNA1I, CACNA1S, CACNG3, CACNG8, CACTIN, CADM4, CAPN12, CAPN3, CARD19, CARMIL1, CATSPER1, CATSPER3, CATSPERE, CC2D1B, CCDC102A, CCDC102B, CCDC144A, CCDC15, CCDC30, CCDC60, CCDC62, CCDC77, CCDC82, CCDC89, CCDC91, CCL22, CCR3, CCT2, CD101, CD2, CDCA7, CDKL2, CDKL3, CDON, CDYL, CELSR1, CENPF, CEP128, CEP162, CEP41, CEP76, CEP78, CFAP119, CFAP263, CFAP44, CFAP46, CFAP47, CFAP54, CFAP57, CFAP92, CFB, CFHR5, CGAS, CHAF1A, CHD3, CHD4, CHD5, CHD9, CHKA, CHRNA5, CHST12, CHST14, CHST6, CHST7, CHTF18, CIAO2B, CIMIP1, CLCA4, CLCN7, CLDN16, CLIP1, CLSTN3, CNBD1, CNBD2, CNGB3, CNNM2, CNNM3, CNRIP1, CNTFR, COL12A1, COPA, COX4I1, CPAMD8, CPAP, CPSF1, CPT1A, CRACDL, CRAMP1, CRBN, CSNK2A1, CSNK2A2, CST11, CSTA, CTNNA1, CUL4A, CUL4B, CXXC1, CXorf58, CYP17A1, CYP4F22, CYP4V2, CYP8B1, DAB1, DACT1, DACT3, DAG1, DAPK1, DCAF11, DCBLD2, DCHS1, DCTN3, DDIAS, DDX19A, DDX25, DEDD2, DEF8, DENND1C, DENND5A, DENND5B, DGKI, DGKK, DHCR24, DIS3, DMBT1, DMPK, DNA2, DNAH17, DNAH3, DNAH5, DNAH9, DNAJB11, DNAJB5, DOCK3, DOCK5, DOCK9, DOP1B, DSCAML1, DSG2, DSP, DST, DTNA, DYM, DYNC1H1, DYNLT4, ECI2, ECPAS, ECSIT, EEFSEC, EFCAB12, EFHC2, EFR3A, EGFL6, EGFR, EHBP1, EHBP1L1, EIF2B1, EIF3G, EIF5, EMC10, EML5, EML6, ENOSF1, EPB41, EPB41L1, EPB41L2, EPB41L3, EPB41L5, EPO, EPSTI1, ERBB4, ERCC6, ERF, ERMAP, ERO1B, ERP44, ESF1, ESRRA, ESRRG, ETFB, EXOC6, EXT2, EYA1, EYA2, EYA4, EZH2, F5, F8A2, FAAH2, FAM120C, FAM13A, FAM13B, FAM228B, FAM240A, FANCB, FANCM, FANK1, FARP1, FBF1, FBXO33, FBXO7, FCAR, FCF1, FDPS, FER, FER1L5, FERMT1, FERMT2, FERRY3, FGFRL1, FGL1, FILIP1L, FKBP15, FLNA, FLNB, FLNC, FMNL3, FNDC1, FNDC3A, FOXR1, FRA10AC1, FREM1, FRMD3, FRMPD3, FRMPD4, FSIP2, FUT7, FYRD1, GABRA1, GABRA2, GABRB1, GABRG2, GAK, GALNT5, GALNT8, GAN, GANAB, GARIN1A, GARIN3, GARIN4, GARIN5A, GARNL3, GAS2L2, GAS6, GCAT, GCGR, GCNT1, GDF11, GDPGP1, GEN1, GGA1, GGA2, GGA3, GIMAP7, GIPR, GJA9, GLG1, GLP2R, GLT8D1, GMFB, GMFG, GNL3, GPATCH2, GPCPD1, GPR139, GPR143, GRAMD1A, GRAMD1B, GRAMD1C, GRIA3, GRIK1, GRIK2, GRIK3, GRIK4, GRIK5, GRIP2, GRXCR1, GRXCR2, GTF2IRD1, GTF3C1, GTF3C5, GTPBP2, H2BC15, HACD3, HAL, HAO2, HAPLN3, HCN2, HDAC7, HECTD1, HECTD3, HERC1, HERC2, HERC3, HPD, HPS4, HRH1, HSDL2, HSPA4, HSPA4L, HSPG2, HSPH1, HTR1A, HTR6, HYDIN, IBSP, IFNAR1, IFT122, IGHMBP2, IGSF22, IGSF9B, IL10, IL12A, IL13RA1, IL6R, ILF2, IMPG1, IMPG2, INCENP, INO80, INO80B, INO80E, INTS1, INVS, IPO4, IQCF2, IST1, ITGB1, ITGB1BP1, ITGB4, ITPR2, ITPRIP, IZUMO3, JAK2, KAT6B, KCNA1, KCNA10, KCNA4, KCNA7, KCNB1, KCNC1, KCNC4, KCND1, KCND3, KCNH1, KCNH3, KCNH4, KCNH8, KCNQ3, KCNQ4, KCNS1, KCNS2, KCNS3, KCNT2, KCNV2, KDM2A, KDM4C, KDM5B, KDM5C, KDM5D, KDM6B, KIF13A, KIF15, KIF20A, KIF21A, KIF22, KIF26B, KIF7, KIFBP, KIFC3, KIZ, KLB, KLHL41, KLK12, KMT2A, KMT2C, KMT5B, KNSTRN, KRT20, L3MBTL4, LAG3, LAMA1, LAMA2, LAMB1, LAMC1, LAMC3, LARGE1, LARGE2, LASP1, LATS1, LEKR1, LEMD2, LENG9, LEO1, LETM1, LGALS12, LGALS2, LHPP, LIAT1, LINGO1, LINGO2, LINGO3, LIPH, LKAAEAR1, LLGL2, LMNA, LMOD3, LOXHD1, LPCAT4, LRFN1, LRMDA, LRRC17, LRRC39, LRRC43, LRRC45, LRRC49, LRRC57, LRRC7, LRRC8A, LRRC8B, LRRC9, LRRD1, LRRIQ3, LRTOMT, LUZP1, MAB21L1, MAB21L2, MACF1, MACROH2A2, MAGEA1, MAGEA4, MAGEA8, MAGEA9, MAGEB2, MAGEB5, MAJIN, MANF, MAP10, MAP3K21, MAP3K4, MAP3K9, MAP4K4, MARCHF2, MATR3, MBTPS1, MCTP1, MCUB, MED17, MED23, METTL1, MEX3A, MGAT4B, MID2, MIER2, MINK1, MIPOL1, MISO1, MISP, MNDA, MOAP1, MORC1, MOSPD2, MOV10, MPND, MRM3, MRPL30, MRPL58, MRPS28, MSANTD1, MTCL1, MTERF2, MTIF2, MTMR10, MTMR14, MUS81, MXRA5, MYCBP2, MYH14, MYH9, MYLIP, MYO10, MYO18A, MYO1D, MYO5A, MYO6, MYOM1, MYOM3, MZF1, N4BP1, NAA30, NADK, NAIP, NALCN, NAP1L2, NAPRT, NBAS, NCAPG2, NDUFS3, NEB, NEFH, NEK2, NELFA, NEMF, NEURL1B, NEUROD6, NEXMIF, NEXN, NF1, NF2, NFIL3, NFXL1, NIBAN1, NKRF, NKX2-8, NOC3L, NOP53, NOP58, NPAS3, NPR1, NPR2, NPR3, NR2C1, NR2C2, NRAP, NRK, NRP1, NRTN, NSUN7, NTN4, NTNG1, NTNG2, NXF1, NXN, NYNRIN, OAF, OBI1, OBSCN, OCA2, ODAD1, ODF1, ODF2L, OR13H1, OR56A4, OS9, OTC, OTOF, OTULINL, PABPC5, PAN2, PANK4, PANX3, PARP1, PAXBP1, PCDH11X, PCDH7, PCDH9, PCDHGA5, PCGF1, PCGF5, PCIF1, PCNT, PDCD1LG2, PDCD7, PDGFRA, PDRG1, PDZD8, PES1, PFKFB1, PFKFB4, PGBD1, PGBD2, PGM1, PGR, PHAF1, PHC2, PHF19, PHTF1, PIF1, PIGS, PIK3CG, PKD1, PKD2, PKD2L1, PKDREJ, PKHD1L1, PKN2, PLCD4, PLCL1, PLCZ1, PLD1, PLD5, PLEC, PLEKHH1, PLK3, PLOD3, PLSCR3, PLXNA1, PLXNA2, PLXNC1, PNISR, PNPLA6, POGLUT1, POGLUT2, POLA1, POLK, POLQ, POLR1B, POLR1C, POLR2B, POLR2C, POLR3A, POLR3GL, POMGNT2, POMT2, POSTN, POT1, POU1F1, PPP1R13B, PPP2CA, PPP2R2D, PPWD1, PRAME, PRAMEF1, PRDM11, PRKCQ, PRMT6, PRPF3, PRPF8, PRSS23, PRSS33, PRX, PSD, PSMB3, PSMC1, PSMD12, PTGDR, PTP4A1, PTP4A2, PTP4A3, PTPRA, PWWP2A, PYCARD, PYGB, PYGL, PYHIN1, R3HDM2, RAB10, RAB12, RAB13, RAB23, RAB26, RAB35, RAB37, RAB3A, RAB3B, RAB3C, RAB3D, RAB40AL, RAB8A, RAB8B, RAG1, RAI1, RAPH1, RARS1, RASA4, RASAL1, RASAL3, RASGRP3, RB1, RB1CC1, RBBP6, RBM15, RBM28, RBM33, REEP3, RER1, RESF1, REXO5, RFTN2, RIF1, RIMBP2, RIMBP3C, RIN1, RIT1, RNASEL, RNF8, RP1, RPA1, RPGRIP1L, RPL10, RPL15, RPL31, RPL38, RPL5, RPL7, RPL7L1, RPS16, RPS23, RPS25, RPS27A, RPS4X, RPS4Y1, RPS4Y2, RPS6KA1, RPS6KA2, RPS6KA3, RPS6KA6, RPS7, RPS8, RRP1B, RTBDN, RUBCN, RYR1, RYR2, RYR3, SACK1F, SAMD5, SASH1, SATB2, SCML1, SCN10A, SCN11A, SCN3A, SCN4A, SCN5A, SCN7A, SCN9A, SDK1, SDK2, SEC63, SECISBP2, SEMA3D, SENP5, SERPINB5, SETD1A, SETD1B, SETD3, SF3A2, SFMBT1, SFMBT2, SFRP2, SGCB, SH3KBP1, SHF, SI, SIPA1L1, SIPA1L2, SIX1, SIX2, SIX3, SLC10A4, SLC10A5, SLC12A1, SLC25A1, SLC25A14, SLC25A30, SLC35F3, SLC4A5, SLC6A6, SLC7A14, SLC9C1, SLCO4A1, SMARCA2, SMARCA4, SMC5, SMC6, SMCHD1, SNAPC5, SNRNP35, SNRPA1, SNX3, SNX4, SOCS4, SOCS7, SOWAHC, SOX12, SOX17, SOX18, SOX4, SOX7, SPAG17, SPATA31G1, SPATA31H1, SPDL1, SPEF2, SPIDR, SPINT4, SPRTN, SPRYD3, SPTBN1, SPTLC1, SREBF2, SRF, SRFBP1, SRPX, SRSF1, SSH1, ST14, ST8SIA4, STAB2, STARD3NL, STAT1, STAT3, STAT4, STK11IP, STMND1, STRIP1, STRIP2, STX17, SUGP2, SUMO1, SUPT6H, SVEP1, SYCP2, SYNE1, SYNE2, TADA2B, TAF2, TAF3, TAOK2, TARBP1, TAX1BP1, TBC1D25, TBC1D2B, TBC1D8, TBCA, TCAF2, TESK2, TEX10, TFPI2, TGFB1, THAP7, TIGD4, TIPARP, TIPRL, TLR7, TMCC3, TMEM131, TMEM131L, TMEM132A, TMEM132B, TMEM200B, TMEM51, TMEM59L, TMEM87A, TMEM87B, TMEM94, TMIGD3, TNC, TNFSF14, TNIK, TNNI1, TNNI3, TOP3A, TOR1AIP1, TPCN1, TRAIP, TRIB2, TRIM2, TRIM9, TRNT1, TRPC3, TRPC4, TRPC6, TRPC7, TSC2, TSR1, TSSK1B, TSSK2, TSSK6, TTC3, TTLL12, TTN, TUSC1, TYK2, UACA, UBASH3A, UBE3A, UBR4, UBTD1, UBTD2, UBXN6, UGGT2, UMODL1, UNC119, UNC13A, UNC13B, UNC13C, UNC50, URB2, USP14, USP20, USP47, USP49, USPL1, UTP11, UTRN, VAPA, VCP, VPS11, VPS13A, VPS26A, VPS26B, VPS36, VPS52, VPS53, VRK1, VSTM2L, WDFY3, WDR35, WDR88, WFS1, WLS, WNK1, WNT9B, WRN, WWC1, WWC2, XAB2, XK, XKRX, XPOT, ZBBX, ZBTB7A, ZC3H13, ZCCHC12, ZCCHC18, ZDHHC6, ZDHHC9, ZFYVE1, ZFYVE9, ZG16, ZKSCAN8, ZMYND12, ZNF142, ZNF263, ZNF425, ZNF655, ZNF677, ZNF687, ZNF726, ZNF850, ZNF99, ZNRF3, ZSCAN22, ZSCAN25, ZSWIM5
